Paper: PMC11428497
Gene lists read by software from the paper's tables and supplementary files (Rummagene). Names were converted to human gene symbols, whatever the organism studied; row order is not kept.

Column: biomedicines-12-01942.nxml-Table_2-Name
Genes (7): SIRT1, SIRT2, SIRT3, SIRT4, SIRT5, SIRT6, SIRT7
